Source: Rummagene, which extracts columns of genes from supplementary tables. Genes are given as human symbols even where the study used another organism, and not in the table's order.

Genes (8): CALR, CTSD, DPYSL2, FN1, LOX, PRPF40A, SAFB, SH3GLB1
Column: 12989_2019_321_MOESM4_ESM.xlsx-magenta-Molecules
Caption: Lists of all enriched pathways for each module can be found in Additional file **4**  Additional file 4. Summary of enriched pathways for each module

Paper: PMC6814995
